Source: Rummagene, which extracts columns of genes from supplementary tables. Genes are given as human symbols even where the study used another organism, and not in the table's order.

Genes (11): IRF2, GPNMB, IFNLR1, FOS, ABCG1, TRPV3, SORT1, IL6, PTGS2, KLK6, CXCL8
Column: 12964_2020_Article_697.nxml--Gene_symbol
Caption: 3d. Moreover, GO analysis showed a downregulation in the regulation of cell proliferation (GO: 0,04**2**)  Top downregulated genes in D7 TCQA-treated hAECs (vs D7 control) *TNFαIL6IL8FOSABCG1PTGS2SORT1GPNMBIRF2KLK6TRPV3IFNLR1

Paper: PMC7903623
